Paper: PMC7821388
Source: Rummagene, which extracts columns of genes from supplementary tables. Genes are given as human symbols even where the study used another organism, and not in the table's order.

Column: DataSheet_1.xlsx-DE_RPPA-Gene
Caption: Click here for additional data file
Genes (78): ACACA, ACVRL1, AKT1, AKT2, AKT3, ASNS, BCL2L11, BID, CASP7, CAV1, CCNB1, CCND1, CCNE1, CCNE2, CDH1, CDH2, CDK1, CDKN1A, CDKN1B, CHEK1, CHEK2, CTNNB1, DIRAS3, DVL3, EEF2, EEF2K, EIF4EBP1, ERBB2, ERBB3, ERRFI1, FN1, FOXM1, G6PD, GAPDH, GSK3A, GSK3B, HSPA1A, IRS1, ITGA2, KIT, MAPK1, MAPK9, MET, MRE11, MSH2, MSH6, MTOR, MYH11, NKX2-1, NOTCH1, PARK7, PCNA, PDCD4, PDK1, PECAM1, PRKCA, PTEN, PXN, RAB25, RAD51, RAF1, RB1, RICTOR, RPS6KA1, RPS6KB1, SERPINE1, SMAD1, SMAD3, STMN1, TFRC, TGM2, TSC1, TSC2, TUBA1B, WWTR1, XRCC1, YAP1, YWHAZ

Column: DataSheet_2.xlsx-RPPA-Gene
Caption: Click here for additional data file
Genes (83): ACVRL1, AKT1, AKT2, AKT3, ASNS, BAK1, BCL2L11, BID, CASP7, CASP8, CAV1, CCNB1, CCND1, CCNE1, CCNE2, CDH1, CDH2, CDK1, CDKN1B, CHEK1, CHEK2, CLDN7, CTNNB1, DIRAS3, DVL3, EEF2, EEF2K, EIF4EBP1, ERBB2, ERBB3, ERCC1, ERRFI1, FN1, FOXM1, GAPDH, HSPA1A, IRS1, KDR, KIT, MAPK1, MAPK9, MET, MRE11, MSH2, MSH6, MTOR, MYH11, NKX2-1, NOTCH1, PARK7, PCNA, PDCD4, PDK1, PECAM1, PGR, PIK3R1, PIK3R2, PRKCA, PTEN, RAB11A, RAB11B, RAB25, RAD51, RAF1, RB1, RICTOR, RPS6KA1, RPS6KB1, SCD, SERPINE1, SMAD1, SMAD3, SNAI1, STMN1, TFRC, TGM2, TP53, TSC1, TSC2, TUBA1B, WWTR1, XRCC1, YWHAZ

Column: DataSheet_3.xlsx-MYBL2_DDR_ChIPseq_Analysis-Gene
Caption: Click here for additional data file
Genes (225): ABRAXAS1, ACTL6A, ALKBH2, ALKBH3, AP5Z1, APEX2, ATM, ATRX, AUNIP, AXIN2, BACH1, BARD1, BCCIP, BLM, BRCA1, BRCA2, BRCC3, BRIP1, BTG2, CBS, CBX8, CCNH, CDC14B, CDC45, CDC7, CDCA5, CDK1, CDK2, CDKN2D, CEBPG, CHAF1A, CHAF1B, CHEK1, CHEK2, CLSPN, COPS6, COPS7B, COPS8, CRY2, CYREN, DCLRE1B, DCTPP1, DDX1, DDX11, DEK, DNA2, DTL, EME1, EPC2, ERCC2, ERCC5, ERCC6, ESCO2, ETAA1, EXO1, FAAP100, FAAP24, FAM168A, FANCA, FANCB, FANCD2, FANCE, FANCG, FANCI, FANCL, FEN1, FIGNL1, FOXM1, FZR1, GINS2, GINS4, GPS1, GTF2H2, GTF2H2C, GTF2H3, GTF2H4, H2AX, HELQ, HMGA1, HMGB1, HMGB2, HSF1, HSPA1A, INO80, ISG15, ISY1, KDM1A, KIF22, LIG1, LIG3, MAD2L2, MAGEF1, MARF1, MCM8, MCRS1, MEIOC, MEN1, MLH1, MLH3, MMS22L, MORF4L2, MRNIP, MSH2, MSH3, MSH6, MTA1, MUS81, NABP2, NEIL1, NEIL3, NONO, NOP53, NSD2, NUDT1, OTUB1, PAGR1, PARP1, PARP2, PARP4, PARPBP, PAXIP1, PCLAF, PCNA, PIAS4, PIF1, POLA1, POLD1, POLD2, POLD3, POLE, POLE2, POLH, POLI, POLK, POLQ, POLR2E, POLR2I, POLR2J, PPP4C, PRKDC, PRMT6, PRPF19, PSMD14, PTTG1, RAD17, RAD18, RAD23A, RAD23B, RAD50, RAD51, RAD51AP1, RAD51C, RAD54B, RAD54L, RAD9A, RBM14, RBM17, RCHY1, RECQL4, REV1, REV3L, RFC1, RFC2, RFC3, RFC4, RFC5, RFWD3, RHNO1, RMI2, RNASEH2A, RPA1, RPAIN, RRM2B, RUVBL1, RUVBL2, SEM1, SETD2, SETMAR, SETX, SIRT1, SIRT6, SLF2, SLX4, SMARCAL1, SMC1A, SMC2, SMCHD1, SPIRE1, SPRTN, SSRP1, SUV39H1, SWI5, TAOK3, TDP1, TENT4A, TERF2IP, TFPT, TICRR, TIMELESS, TONSL, TOP2B, TOP3A, TOPBP1, TRIM28, TRIP13, TRRAP, TTC5, UBE2B, UBE2L6, UBE2T, UBE2V2, UFD1, UHRF1, UNG, USP10, USP47, WDHD1, WDR48, WRAP53, WRNIP1, XPA, XRCC2, XRCC3, ZBTB1, ZSWIM7

Column: DataSheet_4.xlsx-Summary_Table-Unnamed_1
Caption: Click here for additional data file
Genes (15): BUB1, CCNA2, CCNB1, CDC45, CDK1, EXO1, FOXM1, GTSE1, MYBL2, POLQ, RAD51, RRM2, SFTPB, TIMELESS, WDHD1
